Paper: PMC8309386
Source: Rummagene, which extracts columns of genes from supplementary tables. Genes are given as human symbols even where the study used another organism, and not in the table's order.

Column: polymers-13-02291.nxml--Samples; polymers-13-02291.nxml--Sample_Code
Caption: **Table 8**  TGA results for hybrid compositesC1C2C3C4C5C6C7C8C9C10C11C12G
Genes (8): C12orf57, C2, C3, C4A, C5, C6, C7, C9
